Paper: PMC8435626
Gene lists read by software from the paper's tables and supplementary files (Rummagene). Names were converted to human gene symbols, whatever the organism studied; row order is not kept.

Column: fphar-12-707687.nxml--Common_name
Caption: found to be associated with 51, 48, 42, and 40 proteins, respectively (Figure 6B; **Table 4**)  The core gene for O. vulgaris treat RAAKT1MAPK1EGFRHRASAPPHSP90AA1PIK3CASRCPIK3R1ARCCND1TNFFYNMMP9MAPK14ESR1CASP3LYNGAPDHPTGS2PTK2MMP2F2LCKIL2TLR4PLGPDGFRBCDK1SYK
Genes (30): SYK, MAPK14, PTK2, PTGS2, PDGFRB, APP, SRC, CASP3, CCND1, CDK1, MAPK1, PIK3R1, LYN, F2, PIK3CA, AR, PLG, MMP9, AKT1, ESR1, TNF, GAPDH, HSP90AA1, EGFR, MMP2, IL2, LCK, HRAS, FYN, TLR4
